Source: Rummagene, which extracts columns of genes from supplementary tables. Genes are given as human symbols even where the study used another organism, and not in the table's order.

Genes (5): ADO, PANX1, CFTR, P2RY2, TRPV4
Column: v1.xml-Table_1-Abbreviation_Gene_name

Paper: PMC13546915
